Paper: PMC10262431
Gene lists read by software from the paper's tables and supplementary files (Rummagene). Names were converted to human gene symbols, whatever the organism studied; row order is not kept.

Column: 12864_2023_9387_MOESM4_ESM.xlsx-meiosis-Gene
Caption: The HD locus, including functional domains of the genes (Supplementary Tables **1**)  Additional file 4: Conservation of meiosis and mating genes and functional domains
Genes (22): HFM1, MLH1, MLH3, MRE11, MSH2, MSH4, MSH5, MSH6, PMS1, RAD1, RAD21, RAD50, RAD51, RAD52, REC8, SMC1A, SMC2, SMC3, SMC4, SMC5, SMC6, SPO11

Column: 12864_2023_Article_9387.pdf-26-Gene_name; 12864_2023_9387_MOESM5_ESM.xls-Tabelle1-Gene; 12864_2023_Article_9387.nxml--Gene; 12864_2023_Article_9387.nxml--Gene_name
Caption: The HD locus, including functional domains of the genes (Supplementary Tables 1 and **2**)  Additional file 5: Meiosis and mating gene functional domains
Genes (18): MLH1, MLH3, MRE11, MSH2, MSH5, MSH6, PMS1, RAD1, RAD21, RAD50, RAD51, RAD52, SMC1A, SMC2, SMC3, SMC4, SMC5, SMC6
